Paper: PMC1866801
Source: Rummagene, which extracts columns of genes from supplementary tables. Genes are given as human symbols even where the study used another organism, and not in the table's order.

Column: 1471-2156-6-S1-S135.nxml--Gene
Caption: In this report, we identified **3**  SNPs within known genesKCND3CLCN1RALGDSSLC6A13MAP4FREQCUBNIL1RAPL1
Genes (8): SLC6A13 KCND3 NCS1 CUBN IL1RAPL1 RALGDS CLCN1 MAP4
